Paper: PMC6778131
Gene lists read by software from the paper's tables and supplementary files (Rummagene). Names were converted to human gene symbols, whatever the organism studied; row order is not kept.

Column: 41467_2019_12494_MOESM6_ESM.xlsx-Merged_Variants_MUT_CAV-Gene
Caption: clonal (Fig. 7b). This suggests that the combination of four oncogenic events (MYC, BCL2, CCND**3**)  Supplementary Data 3
Genes (181): SF3A1, KMT2D, RAD51, BCORL1, TET3, APC, SUZ12, MPL, NBEAL2, RAG2, POU2AF1, LYN, SPEN, SPRY4, NFKBIZ, KSR2, BTG2, RELN, CHD2, STAG2, PTCH1, MYB, ARID2, GMPS, MTOR, FAT1, MPEG1, PIK3CA, WT1, EED, PDS5B, INTS12, RET, CHD4, SMC3, ATM, MSH2, PBRM1, CYLD, BTG1, SETDB1, TNKS, CREBBP, THRAP3, FOXO1, STAT5B, MSH6, MAP2K4, NFKBIA, BCL6, ZFP36L1, ETV1, SMC1A, H3-3B, TCF3, SOCS1, ROBO1, CTNNB1, CDKN1B, RHOA, PIK3CD, PHF6, H3C8, RUNX1, H1-4, KMT2E, CDC50A, SF3B1, MGA, BACH2, TNFAIP2, TNFAIP3, PIK3R1, ASXL2, AKAP9, ASXL1, SH2B3, GATA3, XBP1, FAT3, RPL5, PRPF40B, FBXO11, CTCF, PTPRD, MED1, U2AF1, IKZF1, FGFR2, FAT4, TYK2, SETBP1, BCOR, FGFR3, U2AF2, KLHL6, CALR, CHUK, GNAS, EZH2, ID3, ETV6, PLCG1, CEBPA, CCND1, STAT3, ATRX, ITPKB, PPM1D, STAT6, NFKB2, TENT5C, S1PR2, EGR2, TBL1XR1, BRAF, CARD11, ARAF, KRAS, CHEK2, JAK3, DDX3X, ABL1, ARID1B, GATA2, EP300, NF1, NSD2, KDM6A, SETD2, ARID1A, MECOM, NOTCH2, SMARCB1, SMARCA4, ROS1, CXCR4, IRF8, NF2, PRKCB, CBL, EGFR, CUX1, TRAF3, CDK4, GNA13, EGR1, NRAS, CCND3, PRDM1, ALK, SF1, MLH1, IDH1, LTB, BCR, PTPN6, FAT2, H2AC17, ACTG1, PTEN, GATA1, ERCC4, PDGFRB, BCL11A, H1-3, CD22, CDKN2C, NOTCH1, EBF1, MYC, ERBB2, TET2, BLM, DNMT3A, MAX, PIM1, POU2F2, NFE2, BCL2, FYN

Column: 41467_2019_12494_MOESM13_ESM.xlsx-Figure_3d-Unnamed_0; 41467_2019_12494_MOESM13_ESM.xlsx-Figure_S2d-Genes; 41467_2019_12494_MOESM13_ESM.xlsx-Figure_S2d-Genes_1; 41467_2019_12494_MOESM13_ESM.xlsx-Figure_S3b-BCL2-MYC_Day_75; 41467_2019_12494_MOESM13_ESM.xlsx-Figure_S3c-HBL1_Day_70; and 1 more
Caption: Source Data
Genes (689): YES1, PTK2, CREBBP, EML4, NEDD4L, POM121L12, PLEC, KDR, CDX2, PARP3, TSC2, ID3, CD22, MTMR8, GNA12, DOT1L, H1-4, DDX3X, NAV3, DDX10, TBC1D3B, CDT1, CPS1, TNKS, PTPRC, D2HGDH, PCDHA10, FUBP1, CYLD, PRDM16, H3C11, DUSP6, SGK1, RUNX1T1, KCTD3, DLGAP2, ASXL3, RAD50, MLH3, NAP1L3, CD36, JARID2, INPP4B, PMS1, ARID2, SLC38A8, ERBB4, EXO1, APCDD1, DPYD, XRCC3, ASH2L, CDKN1B, CD58, FGFR2, MSH6, SNED1, NTRK2, ASMTL, ACVR1, ERCC5, NOD1, ATM, ERCC2, TP53, ACVR2A, LRRK2, ARID5B, MAGI2, KIT, TYK2, TSC22D1, DDX3Y, PBX1, NF1, ZKSCAN4, TAF1L, IKZF2, MTNR1A, OFD1, KHDRBS2, H3C3, DTX1, KRAS, SMARCA1, ZNF91, CCND3, BRCA1, NFKB2, CLCA4, TUSC3, MYO18B, SPOP, H4C9, KIF2B, MKI67, ARHGEF12, UCKL1, GNA13, MEF2B, H3C4, EED, EWSR1, TRIM2, BCL9, RELN, MED12L, HASPIN, GMPS, MNX1, TSHZ1, GATA3, LIG4, ARHGEF3, APC, MYD88, POU2AF1, PAX8, TEK, FAT4, MSN, EPHA5, MUC1, TRIP11, EIF4A2, AKAP9, SOX4, KANK2, TTN, CBLB, RAD21, ROBO1, AARS2, BARD1, FAS, MPL, DNM2, NFKBIA, SECISBP2L, TPR, CD83, STAT3, ZC3H12A, PDS5B, IRS1, CD274, NSD2, TENT5C, CBLC, CHUK, TRAF3, MACF1, TIGD1, KDM2B, XRCC5, DCLRE1C, B2M, SIGLEC10, CBL, ARID1A, MLH1, RRAGD, TRAF7, AURKB, LMF2, CUX1, SF3B1, MAP4K4, CDC50A, CIC, AKT3, PPARG, BCL3, PTEN, PTPRD, MTAP, CASP8, BIRC3, MAP3K4, WHAMM, S1PR2, TNF, SLA, RNF213, MAGEL2, MSI2, ZFP36, CXCR4, SETD1B, CHEK2, CAST, ARID1B, TCHH, INPP5D, KLHL14, BIK, RASA1, DDB1, TNK2, PABPC1, RRAGC, ZFP36L2, IRF8, NBN, RECQL4, BMPR1A, PTPN23, NSD1, KRT37, H3C2, MEF2C, SOCS1, RNF43, PFN1, IGSF8, HOXA9, STAG2, ABL1, MED12, PER1, PMS2, KTN1, BAX, ADRA1D, RB1, TAGAP, TCF3, TOP2A, SLC45A3, FANCD2, FIP1L1, ZNF699, DOCK2, ATP10A, MET, MITF, BCR, PIK3CG, H2AC17, ETV1, CD70, TSHZ2, NCKIPSD, PLCG2, AKAP8, ZNF530, AKT2, KIAA1549, HLA-A, GBP1, JAK1, TRRAP, H1-3, NUMA1, NOTCH4, NFKBIE, BTK, TNIK, SYNE1, LRP1B, AXIN2, CNPY4, OR5T2, H2BC17, EPHA7, ANGPTL6, PARP1, PCSK7, VWA8, DLK1, MAGEB6, PRKCQ, ZNF669, RSPO3, MAML2, P2RY8, EPHA3, L1CAM, JAKMIP2, FANCI, FYN, EPHA6, LYN, MLLT6, NPAT, MLLT1, SMAD2, CDKN2B, LIFR, GATA2, DIAPH3, CAMTA1, PHF6, NOTCH1, TPRX1, XRCC6, MAPK8IP1, GADD45B, GTSE1, EIF4E, CUL4A, IKZF1, RTL9, ZNF608, KRT33B, CAD, SZT2, SYK, BCL11A, ROS1, XRCC2, PARP4, YY1AP1, CDKN2A, H2BC12, BCL2A1, INHBA, BRD4, ALK, HLA-DRB1, MDN1, SKP2, MCL1, AHNAK, MSH2, ALOX12B, TFEB, AKT1, AFDN, TBL1XR1, PCLO, CHD2, FGFRL1, IL6ST, HDAC7, ATRX, TP63, CIITA, ZNF521, VPS13D, BIRC2, DPP7, EZR, XPO1, ASXL2, PTPRO, FMN2, TNFRSF14, PCDHGA2, FLT1, PDPK1, GNAI2, ZNF814, SMARCA4, FBXO11, HSP90AB1, PIK3C3, CLASP1, ITPKB, RBM10, DSC3, OMD, FGFR3, DDX1, SMO, SIN3A, SOX17, MYH9, ACTG1, FANCM, HSP90AA1, USP6, RHOA, FBXW5, DUSP4, IKBKE, E2F3, DUSP2, ANKLE2, H2BC21, TFAP4, RICTOR, ASXL1, CTNNB1, PRDM2, ACOT1, NIN, ROR2, HLA-DMA, PAX5, GOLGA5, PIEZO1, MYC, CD74, ZNF429, CCDC66, KMT2A, NOTCH3, ERG, PTPRS, IL6, FLT3, SLC27A3, BCL6, OTX2, KDM6A, H2AC19, USP9X, DMXL1, KNL1, MGA, H3-3A, PICALM, DEK, KIAA0586, POLQ, REL, KIF5B, TET3, WDR90, ARAF, PRF1, ATAD5, PCBP1, EGFR, AHNAK2, TAF1, PIK3R2, CCND2, TNFRSF10A, H1-5, KEAP1, ZNF587, UBR4, FCGR2B, IRS2, CLDND2, RAF1, OR51F1, WWOX, SELENON, LATS2, TLX1, RIOX1, KMT2D, BCL10, MIPEP, IRF4, STAT4, IRF1, ZNF133, TLR2, MAP2K4, COL11A1, NEFH, MST1R, BAZ2B, ETV6, UGT2B17, CUL7, MED26, CD79B, FBXW7, BAZ2A, TRAF5, CRTC3, ERCC6, ELP2, PIM1, GRB2, SETD2, DDX6, H3C10, NR4A2, PRKN, ERC1, BUB1B, CCNB1IP1, H1-2, TYMS, OR4C16, CHD1, NCOR2, MLLT10, OBSCN, PTPRT, BTG2, ANKRD30A, KDM6B, CALR, STAT6, NCOA1, CHD4, YAP1, NUP98, ZFP36L1, AFF4, HDAC2, RALGDS, HOXA11, VPS13C, BLM, PIK3CD, ZNF300, SEMA3C, TCL1A, RPTOR, PUM3, IL21R, DIS3, AFF3, BAD, BCL11B, FOXO1, TBC1D3H, TNFAIP3, UBE2A, EXT2, NBPF3, SRRM2, TLL2, LRRN3, BRAF, BCL2, MAP2K1, FANCL, GUF1, SEPTIN8, PDE4DIP, ZNF804A, PGR, LRP5, EXOSC6, AR, H2BC5, TET2, TSC1, MFHAS1, ZMYM2, POU5F1, RRAGA, MECOM, FOXA2, GSK3B, EBF1, CHEK1, RANBP17, NLRP3, AFF2, H3C7, TOX, ZGRF1, MYH11, SNAP25, ZNF600, SETDB1, BCL7A, DCHS1, ZNF493, LDHA, ALG1, BRIP1, FZD10, ZMYM3, EZH2, MAP3K7, KMT2C, CDH1, PDCD11, TRIOBP, RUNX1, DHCR7, ETS1, LIPE, KLF2, CABIN1, BCOR, GAS7, BRCA2, H2AC11, PDGFRB, IL10, TMSB4X, ZNF804B, INSR, CSNK2A1, PTPN6, GNAQ, ERAP1, MPEG1, TRIP6, FOXO3, NCOA3, H2AC16, SUZ12, FGF14, MYO18A, INHA, ANKRD11, HLA-C, RPA1, PCM1, FAT1, NOTCH2, ZFHX3, FANCA, FHIT, GOPC, SRSF2, ACTB, ZNF281, ZNF85, EP300, CHD1L, TSHZ3, IKBKB, BTG1, POLE, PBRM1, UBXN11, LRIG1, H3C6, NUP214, FOXP1, MEF2A, ZKSCAN3, CARD11, ACACA, ZNF714, RAC2, MAP3K1, NFKBIZ, CD79A, HNF1A, TNFRSF17, E2F1, SNX29, NLRP5, KLHL6, PRKDC, H2AC6, IRF2BP2, ANKRD12, H3-4, OSBPL10, RRAGB, RAP1GDS1, ABCB1, CDH11, GLI3, ZBTB16, PIK3C2G, BBS10, PIK3CA, H2BC11, LTB, JAK2, NCOR1, GPC3, IFNGR1, IKZF3, HLA-B, SPEN, KAT6B, PRDM1, SDHD, PTCH1, EPPK1, H3C1, MTOR, OR4C13, PTPN1, EPHB2, MSH3, FCRLB, NTRK3, WNK1, ZNF845, RC3H1, SMAD4, MDC1, DDX17, PIK3R1, MAGT1, NEGR1, ELF3, ROBO2, GTF2H2, AXL

Column: 41467_2019_12494_MOESM13_ESM.xlsx-Figure_S3a-Raw_read_counts
Caption: Source Data
Genes (686): ITPKB, CHEK1, INPP5D, CREBBP, SRSF2, PPARG, CHEK2, SYNE1, YES1, SETDB1, ACTB, WNK1, SETD1B, B2M, SGK1, PUM3, MSI2, DUSP2, SOX4, H2AC11, ETV1, KEAP1, NSD1, MLLT10, RUNX1T1, TP63, GAS7, IL6ST, BRCA2, DIAPH3, ZFP36L2, AKT2, EXO1, DDX3Y, BCR, NAV3, MYH11, FZD10, GSK3B, ZC3H12A, MYO18A, POU5F1, ERCC6, ARID5B, H3C7, ELP2, BUB1B, TRIP11, WDR90, FAT4, DMXL1, GOPC, MYD88, MAGEB6, AFDN, PCLO, KRAS, FOXO1, H1-5, H2AC16, GLI3, H3C1, JAK1, IRS1, H3C6, TRRAP, ATRX, JAKMIP2, IRF4, SMARCA4, FGF14, TLX1, BCL11B, PCSK7, MSH3, RRAGC, MDN1, H4C9, H2BC21, AFF4, TRAF5, CD22, PIK3CD, NCOA1, NUP214, DTX1, MYO18B, BIRC3, ROR2, CHD2, HOXA9, OR5T2, MAP3K1, TBC1D3B, SPEN, HOXA11, PLCG2, ZNF300, TBC1D3H, MGA, MEF2B, KMT2A, HLA-C, PRF1, ACOT1, SIGLEC10, TAGAP, TNFAIP3, IL10, CALR, ARID2, APC, NFKBIZ, BCL2A1, GMPS, ARID1A, MLH3, TSC1, NEGR1, KLF2, RPTOR, MKI67, TUSC3, POU2AF1, KMT2D, CNPY4, SMO, PIK3CG, MAP2K4, NEDD4L, ACACA, MLLT6, DDX3X, STAT4, BRAF, COL11A1, H3C4, RHOA, MED26, CUX1, DUSP6, RSPO3, MAP3K7, TFAP4, AFF2, BTG1, APCDD1, ZGRF1, IL21R, CD79A, PRKN, ZNF804A, BIRC2, ZNF804B, ARAF, SPOP, CCDC66, FBXO11, FOXP1, AHNAK2, USP6, PICALM, SUZ12, CD74, DPYD, RELN, IKZF2, UGT2B17, SMARCA1, KRT37, CAMTA1, H3C11, RASA1, XRCC6, DDX17, PRDM2, P2RY8, CABIN1, PDCD11, SEMA3C, KDM2B, ETV6, NCOR1, PTEN, MAGT1, SMAD4, EZR, H3C2, WHAMM, ROS1, KIF5B, ZNF699, OR51F1, TCF3, STAG2, IRF2BP2, NIN, SLC45A3, MACF1, PGR, FANCD2, BBS10, NFKB2, GNAI2, MEF2A, MAGI2, AKAP8, DIS3, RRAGD, DDX1, RICTOR, BMPR1A, FANCI, ARHGEF3, MDC1, NLRP3, PBX1, MAGEL2, PMS2, ABL1, BCL6, IFNGR1, ROBO2, MSN, EZH2, BAD, ERCC2, MUC1, H1-3, VWA8, DDX10, EXOSC6, LRP1B, LRRN3, ADRA1D, FANCM, CSNK2A1, MEF2C, IRF8, FLT1, FYN, OMD, DUSP4, BIK, HLA-DMA, ERBB4, MPEG1, KLHL6, HASPIN, GATA3, TNF, CRTC3, AR, TSHZ2, TLR2, KDR, BRD4, LRP5, ZNF493, PTPN23, FGFR3, TAF1L, GRB2, AKT1, PCDHA10, NCKIPSD, FLT3, ASXL3, KIAA1549, TET3, EPHA6, SEPTIN8, PRDM1, GPC3, HDAC2, SNX29, LYN, S1PR2, PTCH1, BAZ2A, TRIP6, EPHB2, KAT6B, SZT2, E2F3, ARID1B, MLH1, ASXL2, CD70, H2BC12, TNIK, TCHH, NFKBIA, FANCL, BCL10, RNF43, BAX, ROBO1, OTX2, ANKLE2, ATM, NFKBIE, LIPE, FCRLB, MED12, BTG2, CD79B, RIOX1, LDHA, MTNR1A, SRRM2, CARD11, ANKRD30A, FANCA, MYC, D2HGDH, ZMYM3, ABCB1, PTPRS, CTNNB1, ETS1, NBN, CCND3, SELENON, CD58, TFEB, AKT3, MIPEP, FBXW5, ASMTL, BCL11A, POLE, BCL3, PIM1, BARD1, CDKN1B, TENT5C, PTPN1, CAST, RAC2, EPHA5, TRAF3, ZNF429, PRDM16, PRKDC, CASP8, PARP4, NTRK2, PCDHGA2, EXT2, XRCC2, LMF2, ZNF91, ZNF714, BTK, UBXN11, WWOX, ZNF845, YAP1, DEK, SOCS1, IKBKB, IKZF3, NUMA1, MSH2, CYLD, PHF6, CIITA, DHCR7, KDM6A, USP9X, PMS1, L1CAM, SDHD, H3C3, MAPK8IP1, NOTCH1, H2BC17, FGFR2, EP300, NR4A2, SNED1, KRT33B, PCBP1, ZNF281, MFHAS1, NF1, ASXL1, JARID2, OR4C16, ATAD5, LRIG1, DLK1, MAP2K1, EML4, PARP3, TNK2, HSP90AB1, FIP1L1, CDC50A, SYK, DOCK2, MAP3K4, GTSE1, NOD1, TPR, DLGAP2, TLL2, RTL9, H1-4, SIN3A, CDKN2B, ZKSCAN3, H1-2, NOTCH4, CUL7, KNL1, FAS, ERC1, AXIN2, CDH1, DCLRE1C, PBRM1, PABPC1, IL6, H2BC5, H2AC19, UBE2A, DSC3, SLA, TNFRSF14, SLC27A3, CLCA4, INHBA, BLM, ALK, OR4C13, TET2, VPS13C, TAF1, BCL9, TSHZ3, ERG, CBLC, NOTCH2, GNAQ, RRAGB, CLDND2, YY1AP1, RAF1, HNF1A, LIFR, XRCC5, EPHA3, TSHZ1, HLA-A, MTOR, OSBPL10, FMN2, ANKRD11, SOX17, DPP7, PIK3C2G, TMSB4X, KIT, VPS13D, KTN1, GADD45B, XRCC3, PIK3C3, OFD1, H2BC11, CXCR4, KHDRBS2, PIK3CA, JAK2, ZNF608, TYK2, KANK2, GTF2H2, MST1R, ZFP36L1, POM121L12, CPS1, SNAP25, BCOR, POLQ, TCL1A, IRS2, MLLT1, RALGDS, NPAT, SMAD2, TNKS, PDGFRB, PAX5, HDAC7, ASH2L, PIK3R2, ZNF814, HSP90AA1, AKAP9, RAD50, DDX6, CBLB, HLA-DRB1, AURKB, PDE4DIP, GUF1, RUNX1, E2F1, CDT1, ELF3, ZMYM2, MCL1, CAD, CCNB1IP1, TRIM2, OBSCN, ACTG1, NCOR2, SLC38A8, BCL2, PTPRC, RB1, EED, ZNF85, LIG4, H2AC6, ARHGEF12, RAP1GDS1, CBL, NEFH, FOXO3, H2AC17, RECQL4, ALG1, IKZF1, GNA12, ZBTB16, MSH6, MET, RAD21, TRIOBP, BRCA1, PDPK1, FHIT, FBXW7, TNFRSF17, CHD1, CD36, ANGPTL6, REL, INPP4B, NCOA3, CHUK, EIF4E, TOP2A, ATP10A, GATA2, ERAP1, ID3, AHNAK, PER1, PDS5B, LTB, FOXA2, PCM1, SETD2, PARP1, ZNF530, TBL1XR1, KIAA0586, STAT6, RANBP17, DNM2, CD274, EPHA7, INSR, FAT1, IKBKE, MYH9, PIEZO1, IGSF8, SKP2, PTPRT, MAP4K4, MTAP, KIF2B, CHD1L, LATS2, ACVR2A, TTN, FCGR2B, NTRK3, LRRK2, ZNF133, PTPN6, PTK2, UBR4, CUL4A, ZNF600, EIF4A2, MECOM, MITF, TPRX1, EPPK1, KLHL14, NOTCH3, INHA, BAZ2B, NSD2, TNFRSF10A, TSC2, MAML2, NLRP5, H3-3A, PLEC, ERCC5, KMT2C, ZNF587, EWSR1, FGFRL1, NAP1L3, CCND2, GOLGA5, MED12L, RNF213, PRKCQ, CD83, UCKL1, CDX2, CHD4, PAX8, PTPRD, PIK3R1, AXL, KCTD3, TRAF7, TOX, MNX1, ZNF669, SF3B1, H3-4, AFF3, DCHS1, PTPRO, AARS2, TEK, ALOX12B, ZFP36, RPA1, KDM6B, BCL7A, EGFR, CDH11, TYMS, ZKSCAN4, XPO1, IRF1, RBM10, MTMR8, PFN1, FUBP1, ACVR1, H3C10, MPL, RC3H1, CLASP1, HLA-B, ZFHX3, DOT1L, SECISBP2L, BRIP1, STAT3, TIGD1, DDB1, ANKRD12, TSC22D1, RRAGA, CIC, NUP98, NBPF3, GBP1, EBF1, ZNF521
